Gene lists read by software from the paper's tables and supplementary files (Rummagene). Names were converted to human gene symbols, whatever the organism studied; row order is not kept.

Genes (6): KRT31, KRT34, KRT35, KRT36, KRT37, KRT38
Column: nanomaterials-14-00356.nxml-Table_1-Unnamed_0

Genes (5): KRT34, KRT35, KRT36, KRT37, KRT38
Column: nanomaterials-14-00356.nxml-Table_3-Host

Paper: PMC10892487
